Paper: PMC12079256
Gene lists read by software from the paper's tables and supplementary files (Rummagene). Names were converted to human gene symbols, whatever the organism studied; row order is not kept.

Column: tcr-14-04-2440-supplementary.pdf-0-Gene
Genes (12): MMP10, ICAM1, MMP7, IL10, BCL2L11, BAX, CCL2, CXCL10, MMP2, TCEAL1, IL6, BAK1
